Paper: PMC3960597
Source: Rummagene, which extracts columns of genes from supplementary tables. Genes are given as human symbols even where the study used another organism, and not in the table's order.

Column: v1.xml-TABLE_1-Target
Genes (5): GAPDH ICAM1 IL10 IL6 TNF
